Source: Rummagene, which extracts columns of genes from supplementary tables. Genes are given as human symbols even where the study used another organism, and not in the table's order.

Genes (23): HARS1, AGRN, CD40, EMCN, ATP5F1B, CRYGD, CXCL11, CXCL9, FAS, ICAM1, ARHGDIB, ENO1, HSPB1, IFNG, APOL2, GDNF, CSF2, GAPDH, FLRT2, CGB5, FN1, DEXI, GSTT1
Column: mmc1.docx-0-Antigen
Caption: Supplementary material

Genes (26): NUCLEOLIN, LGALS8, PTPRO, SNRPN, LGALS3, SSB, VCL, VIM, SNRPB2, PRKCZ, KRT8, CXCL8, STAT6, PLA2R1, PECR, ADGRL1, ROR1, KRT18, P2RY11, TUBA1B, LMNA, SHC3, IL21, TUBB, VEGFA, PRKCH
Column: mmc1.docx-0-Antigen_1
Caption: Supplementary material

Genes (24): PRKCH, HSPB1, LMNA, ENO1, VIM, CXCL11, SSB, CRYGD, CXCL8, GDNF, HARS1, APOL2, VEGFA, PTPRO, GAPDH, GSTT1, CSF2, LGALS3, PRKCZ, LGALS8, FAS, ICAM1, ROR1, ATP5F1B
Column: mmc1.docx-2-Anti-Non-HLA_Ab
Caption: Supplementary material

Genes (35): SNRPB2, GAPDH, SSB, NUCLEOLIN, HARS1, PRKCH, KRT18, APOL2, CGB5, PECR, GDNF, P2RY11, CRYGD, SHC3, HSPB1, LGALS3, ARHGDIB, ENO1, CSF2, STAT6, ATP5F1B, FLRT2, GSTT1, TUBA1B, VEGFA, LMNA, IFNG, EMCN, ADGRL1, CXCL8, ROR1, IL21, LGALS8, ICAM1, PRKCZ
Column: mmc1.docx-3-Anti-Non-HLA
Caption: Supplementary material

Paper: PMC9271456
